Paper: PMC8718397
Source: Rummagene, which extracts columns of genes from supplementary tables. Genes are given as human symbols even where the study used another organism, and not in the table's order.

Column: fimmu-12-806110.nxml--Primers
Caption: were designed with computer assistance based on GeneBank, and the sequences were listed in **Table 1**  Human forward and reverse primers for validation by qRT-PCRMPC1SDHCSDHBUQCRQATP5ACOX IINDUFB8FASNACACAHADHAHADHBCPT2CPT1PI3KAKTmTORHIF-1αAMPKPGC1-αPPAR-γβ-actin
Genes (11): ACACA, AKT1, CPT2, FASN, HADHA, HADHB, MPC1, NDUFB8, SDHB, SDHC, UQCRQ
